Paper: PMC3817071
Source: Rummagene, which extracts columns of genes from supplementary tables. Genes are given as human symbols even where the study used another organism, and not in the table's order.

Column: pone.0078691.s001.xls-Sheet1-Gene
Caption: = 0.82 526 could be annotated and 482 were suitable for the enrichment analysis (**Table S1**)  Gene expression in testes of differentially fed boars. List of differentially expressed genes in testes between 4 boars fed a control diet (control_diet) and 4 boars fed an experimental diet (suppl_diet).(XLS)  Click here for additional data file
Genes (424): ERBB4, PON1, ZRANB2, BAG5, NR2E3, CLDN12, CGN, KLF2, SLC40A1, ZKSCAN1, IFNLR1, PSMG3, NGLY1, SLC37A1, CFAP46, ADAT2, WDR1, PDE7B, FAM181B, SLC9A2, RC3H2, ZNF891, UBA1, TPP2, HAUS4, FMN2, EDEM1, CFAP100, FBXW9, HNRNPA3, CAMK1D, APOB, RAB7B, YPEL4, CSRNP3, AICDA, NFIA, ZNF33B, SULT4A1, SLC1A4, RBM18, MACF1, EPS15, S100A11, FAM168A, MTMR8, KCNK10, PHF8, KIAA1549L, SLAMF9, PBX1, PRKAR2B, RO60, TEAD1, RAF1, SMG1, AEBP1, ATM, KATNA1, TP53INP1, CNTN4, SLITRK6, CYSLTR1, RAB27B, MED9, DZANK1, TNPO1, ZMPSTE24, MORN4, NFE2L2, LTA4H, REEP4, HS2ST1, PLRG1, SPDL1, GAL3ST2, STOML3, SFXN1, CILK1, VPS39, CMTM6, SHOX2, DVL2, NBEA, SMAD9, GUF1, GCFC2, TICAM2, AMPD3, NCOA5, DYNLT3, PTPN1, ARID1B, A2M, AP3D1, POP4, BBS4, STAM2, MADD, MEF2A, GAMT, DIPK1A, CAPRIN1, PGBD2, PLCB1, CAPN2, NR2F2, CYSLTR2, PAPSS2, NAALAD2, EWSR1, DNM3, CTTNBP2NL, ARCN1, FTH1, CHSY3, IRS2, FGF1, RAP1GDS1, SLC45A2, NEMP2, MMAB, YWHAB, SPTB, SKA2, HERPUD1, CEP55, TFPI, MME, SRGAP1, SLC41A2, SCEL, RNF144A, PLIN5, ALDOC, ALMS1, OCLN, WWOX, NBEAL1, CCZ1, ZEB2, CLIP1, FOXO1, TRAK2, CHN1, CPEB1, TENT5C, PXK, GRB14, ASS1, STAT5A, WDR64, ZNF652, MAGI1, RICTOR, DPY19L3, PYCR1, FBXO33, SECISBP2, MED28, SERINC3, TOR1A, KAT6B, MPHOSPH8, WFDC1, GNAS, WWTR1, PCP4L1, CLCN4, POLR2B, CAMTA2, TBC1D5, FMO1, RP9, TRIM37, FAP, IPO8, SUPT16H, UPRT, RAP1GAP2, KCNJ12, ECEL1, NFU1, GRB10, VEGFA, EBF2, RRP15, VIPR2, BCAT1, DERL2, LONP2, PJVK, RSPO1, SLC49A4, CTPS2, LGALS8, ANKRD44, TRIM25, SELENOP, FSHB, MYPN, DOCK1, GBE1, GTF2A1, ITGAV, PARP14, SPEF2, SAMD5, UBR1, DNM1L, SLC1A5, ABCA13, TENT5A, STC1, TMEM50B, GSPT1, PEG10, GNG5, DEPP1, STAMBPL1, SNRPF, SNRPC, OLFML2B, MOSPD1, STOX1, ATAD1, APOD, TXNDC8, SUMO1, HPS5, CXADR, DONSON, CRYM, IL1R2, SPTAN1, ZNF77, OVGP1, OSR2, F11R, KCNA7, SLC35D1, TVP23A, RBFOX1, PROM2, JTB, SIK1, VGLL3, DPP4, SLF1, ATXN1, TRPC4, PDZD2, TMX4, ACSS3, NEIL1, ARRDC3, FOXL2, KCNH2, AP4M1, GREB1L, EDARADD, PGM2L1, ARHGEF6, KBTBD8, GPT2, SLC39A1, BCKDHB, CFTR, FANCD2, TM2D2, BCKDK, ZNF319, ECI2, SIAE, OSBPL8, PALM2AKAP2, KDM7A, TSNAX, FASTKD4, MOB1B, MAP3K4, SMAD1, LPAR3, SMARCA5, NCEH1, TBC1D23, FBXL20, NPHP3, MAP1B, CTTNBP2, TCF7L2, THEMIS, PLAA, TRIM2, LARP6, GLB1, PHLDB2, TMED4, SLC35D2, CCL24, INPP5B, TCTN2, SPAG6, RNF10, MMUT, CDC73, EPHX1, PFN2, SLC44A5, TULP4, ARG1, FAM217B, SLC4A7, CDK5RAP3, STAG1, FOLR1, KCNMA1, METTL16, ASNSD1, TPST1, SGCZ, YIPF1, SETD3, AKIRIN1, FREM2, HTRA4, CCM2, ZBTB21, RBM5, CD96, FNDC3B, RALB, PTK2B, ROMO1, ZNF710, SERTAD3, RGS5, VPS41, EGFLAM, AAMP, CFAP68, GPR176, TOP1, MAP7D1, ZCCHC18, MAPRE2, ENAH, TSPAN7, OSCP1, NF1, NFASC, SRSF10, DOCK4, CASK, RPL11, KLF3, BANK1, CREG1, USP9X, MBNL2, DUOX2, CTSK, COL6A6, FBXO32, BLTP3B, ELK1, RBM6, IL33R, MPDZ, DPY19L2, PREB, SGPL1, H1-10, DENND5A, SENP1, GPD2, MXD1, SH2D1A, KALRN, C21orf91, NUP93, MYH4, PCOLCE2, AIG1, MPP1, GGT1, LGALSL, FYRD1, CDC27, DHX37, CPD, SUDS3, PAM, NFIC, GPD1L, CUL3, LRP4, TXNIP, PRDM1, ARHGAP29, RLN1, CLDN1, NAALADL2, ARL4C, KCNIP1, C1orf21, AAK1, WDCP, ITSN2, DUS2, PRLR, BSDC1, IL33, BIRC7, TMEM229A, ARID4A, UBL3, NQO1, KY, IL13RA2, PIR, ZMYM4, RAD51B, ASPM
